Paper: PMC10518254
Source: Rummagene, which extracts columns of genes from supplementary tables. Genes are given as human symbols even where the study used another organism, and not in the table's order.

Column: 43018_2023_610_MOESM8_ESM.xlsx-Fig_3e-Figure_3e_Left_STRING_analysis_showing_the_top_significantly_enriched_cellular_pathways_in_tumor_associated_neutrophils_TANs_derived_from_CM_tumors; 43018_2023_610_MOESM6_ESM.xlsx-Fig_3e-Figure_3e_Left_STRING_analysis_showing_the_top_significantly_enriched_cellular_pathways_in_tumor_associated_neutrophils_TANs_derived_from_CM_tumors; 43018_2023_610_MOESM11_ESM.xlsx-Fig_3e-Figure_3e_Left_STRING_analysis_showing_the_top_significantly_enriched_cellular_pathways_in_tumor_associated_neutrophils_TANs_derived_from_CM_tumors; 43018_2023_610_MOESM3_ESM.xlsx-Fig_3e-Figure_3e_Left_STRING_analysis_showing_the_top_significantly_enriched_cellular_pathways_in_tumor_associated_neutrophils_TANs_derived_from_CM_tumors; 43018_2023_610_MOESM4_ESM.xlsx-Fig_3e-Figure_3e_Left_STRING_analysis_showing_the_top_significantly_enriched_cellular_pathways_in_tumor_associated_neutrophils_TANs_derived_from_CM_tumors; and 4 more
Caption: **Source data**  Statistical source data
Genes (11): HSP90AB1 RELA MMP9 SRSF1 MAPK3 S100A9 LCN2 HSP90B1 TBK1 HSP90AA1 NFKB1

Column: 43018_2023_610_MOESM8_ESM.xlsx-Fig_5e-Unnamed_4; 43018_2023_610_MOESM8_ESM.xlsx-Fig_5j-Unnamed_4; 43018_2023_610_MOESM6_ESM.xlsx-Fig_5e-Unnamed_4; 43018_2023_610_MOESM6_ESM.xlsx-Fig_5j-Unnamed_4; 43018_2023_610_MOESM11_ESM.xlsx-Fig_5e-Unnamed_4; and 13 more
Caption: **Source data**  Statistical source data
Genes (10): IL17F IL5 IL17A IL4 IL10 IL2 IL13 IL22 IL6 IL9

Column: 43018_2023_610_MOESM2_ESM.xlsx-Ext-Table1-Unnamed_1
Caption: (discovery set: n = 77 BRAF-mutant (V600 hotspot-positive), n = 79 BRAF-WT melanomas; Fig. **1**  Supplementary Tables 1–5
Genes (32): CXCR1 CNTN6 CFI TFE3 CD58 ULBP3 IFNL1 PRPF38A MAPK8 NRAS TICAM1 TMT1B ITGB3 ABCF1 ORAI2 FOSB MAPK1 HYOU1 RIPK2 ELK1 TEAD2 IL17A ALCAM MT3 YTHDF2 PMAIP1 FOS STAM INHBA DMBT1 ARPC1B EIF2B4

Column: 43018_2023_610_MOESM2_ESM.xlsx-Ext-Table2-Unnamed_1
Caption: (discovery set: n = 77 BRAF-mutant (V600 hotspot-positive), n = 79 BRAF-WT melanomas; Fig. **1**  Supplementary Tables 1–5
Genes (25): STAT3 PTGS2 IL1B CXCL11 IL17RC SOCS3 POLR2A TNF IFNG RORC TRAF6 IL17F TGFB1 GAPDH ICAM1 VCAM1 IL6 CXCL10 TRAF3IP2 IL23A IL17RA CXCL9 CCL20 IL17A IL1A

Column: 43018_2023_610_MOESM2_ESM.xlsx-Ext-Table5-Unnamed_1
Caption: (discovery set: n = 77 BRAF-mutant (V600 hotspot-positive), n = 79 BRAF-WT melanomas; Fig. **1**  Supplementary Tables 1–5
Genes (95): MAPK8 TBK1 NFKB1 IL6 CCL2 IL13 MUC5AC MMP1 S100A7A MMP9 JUND MAPK14 S100A7 SRSF1 LCN2 S100A9 MAP3K7 IL17RD TAB3 DEFB4A ANAPC5 CCL11 MAPK6 CCL17 MAPK12 IL25 CXCL5 IL17RE PTGS2 IL1B USP25 CXCL1 IKBKB CASP3 MUC5B IL17C MAPK10 TRAF5 TRAF2 TRADD IFNG MAPK1 IL17D ELAVL1 TNF TRAF4 MAPK11 RELA IKBKE MAPK9 MAPK3 TRAF3IP2 CSF3 CEBPB IL17F CXCL2 CXCL3 MMP3 MAPK13 FOSB TAB2 HSP90AA1 CSF2 IL5 CXCL6 DEFB4B TRAF6 MAPK15 MMP13 HSP90AB1 TNFAIP3 CCL7 FOSL1 IL17RC CASP8 IL17RA GSK3B IL17B CCL20 FOS IL4 CXCL10 MAPK4 S100A8 CXCL8 FADD NFKBIA MAPK7 IL17A CHUK HSP90B1 IKBKG TRAF3 JUN IL17RB
